Paper: PMC5508037
Source: Rummagene, which extracts columns of genes from supplementary tables. Genes are given as human symbols even where the study used another organism, and not in the table's order.

Column: 418_2017_1557_MOESM4_ESM.xlsx-Tabelle1-Unnamed_6
Caption: Supplementary material 4 (XLSX 17 KB)
Genes (25): APC, AURKB, CDH2, CSF1R, CSMD3, DPYD, ERBB3, FANCD2, HCAR1, IKZF1, KAT6A, MARK4, MMP2, NCOA4, NRAS, PALB2, PARP1, PAX3, PBRM1, PIK3CA, PTPRT, RET, SYNE1, TP53, TRIM33
